Paper: PMC13677038
Source: Rummagene, which extracts columns of genes from supplementary tables. Genes are given as human symbols even where the study used another organism, and not in the table's order.

Column: mmc1.docx-1-Genes
Genes (8): STAT3, IL10, HSPA1A, MT-CO2, JAK1, TYK2, IL22, IL6
